Paper: PMC12834952
Source: Rummagene, which extracts columns of genes from supplementary tables. Genes are given as human symbols even where the study used another organism, and not in the table's order.

Column: 41598_2025_33357_MOESM1_ESM.pdf-0-Cytokine
Genes (14): CXCL5, IL10, IL4, CCL7, IL2, CCL2, CALCA, IL7, CCL17, CXCL10, IL5, IL6, CCL5, IL9
